Paper: PMC11341543
Source: Rummagene, which extracts columns of genes from supplementary tables. Genes are given as human symbols even where the study used another organism, and not in the table's order.

Column: fcell-12-1441081.nxml-TABLE_1-Maker
Genes (10): ABCB5 ALCAM CD19 CD24 CD34 CD38 CD44 LGR5 PROM1 THY1
